Paper: PMC9552403
Source: Rummagene, which extracts columns of genes from supplementary tables. Genes are given as human symbols even where the study used another organism, and not in the table's order.

Column: 40104_2022_767_MOESM2_ESM.xlsx-Table_S9-Unnamed_7
Caption: After quality control, we obtained a total of **2**  Additional file 2: Fig. S1. The analysis process and characteristics of peaks. (a) and (b) The ATAC-seq signal enrichment around TSSs and insert size distribution of ATAC-seq for 2 samples (brain_sample1 and brain_sample2). (c) Proportion of tissue-specific peaks that were distal peaks or proximal peaks. (d) Distribution of peak size obtained in this study. Fig. S2. Identifying the functional pathway and tissue specificity via RNA-seq. (a) Hierarchical clustering using gene expression. (b) Functional enrichment of tissue-specific expression genes for each tissue based on Gene Ontology (GO) biological processes (left). Distribution of the number of tissue-specific genes (right). (c) Representative examples of heart specific gene which is highly expressed in heart tissue. (d) Bar plot showing representative biological processes enriched in target genes of the system specific peaks and conserved peaks. Different colors refer to different systems, and light yellow indicates biological processes enriched in target genes of conserved peaks. (e) Bar plot showing peak intensity of liver specific peaks which located close to ARG1 (a protein coding gene expressed primarily in the liver and involved in the urea cycle). (f) Functional enrichment of genes for each tissue based on GO biological processes. The columns represent 20 tissues. The rows represent GO terms in each tissue (upper). Representative examples of enriched biological processes in target genes of heart specific peaks (bottom). Fig. S3. Hierarchical clustering inferred from peak intensity and gene expression. (a) Hierarchical clustering using peak intensity. The top 100,000 peaks with high intensity were used for the analysis. (b) Hierarchical clustering using gene expression. The top 5000 highly variable genes were used for the analysis. Fig. S4. The flowchart and outcomes from the correlation between peak intensity and gene expression
Genes (38): ATP5IF1, AUNIP, CACTIN, COMMD1, CSE1L, DCLRE1C, DHCR24, DYNC1LI1, EPHX3, FER, GBA1, HPD, KANSL2, LCLAT1, MRPL58, MRPS28, MUL1, ODF1, PGD, PHYH, RDH13, SBDS, SCD, SCLY, SLC25A20, STARD5, SUCLG1, SYN3, TMEM33, TMEM39A, TMEM67, TMX1, TRIP4, TSEN2, UBC, WRAP53, XPNPEP1, ZNF16
